Paper: PMC8493126
Gene lists read by software from the paper's tables and supplementary files (Rummagene). Names were converted to human gene symbols, whatever the organism studied; row order is not kept.

Column: fphar-12-753153.nxml--Gene
Caption: SYBR Green PCR Master Mix (Applied Biosystems, United States) and primers as described in **Table 2**  Summary for gene sequence5-HT4RANO1RYR3smMLCKGhrelinGHSRGOATADRB1SSTRGAPDH
Genes (7): ADRB1, ANO1, GAPDH, GHSR, MBOAT4, MYLK, RYR3
